Paper: PMC12137676
Gene lists read by software from the paper's tables and supplementary files (Rummagene). Names were converted to human gene symbols, whatever the organism studied; row order is not kept.

Column: v1.xml-Table_3-Gene_Affected
Genes (29): ADNP ALG12 CHD7 COL11A1 COL2A1 DHCR7 FOXG1 FRAS1 GALT GNAS KCNQ2 MMP21 MYCN NF1 NOTCH2 P3H1 PIGN PIGV PKHD1 PORCN PTCH1 PTPN11 SKI SMARCA4 TGFBR2 TRAPPC12 TSC2 WDR81 ZEB2

Column: v1.xml-Table_4-Gene_Affected
Genes (6): ADNP ALG12 FRAS1 GALT PTPN11 SKI
